Paper: PMC10696647
Gene lists read by software from the paper's tables and supplementary files (Rummagene). Names were converted to human gene symbols, whatever the organism studied; row order is not kept.

Column: DataSheet_1.xlsx-Preliminaray_array_MOI_10-Unnamed_1; DataSheet_1.xlsx-Preliminary_array_MOI_100-Unnamed_1; DataSheet_1.xlsx-MOI_100_J100_Plaque_1-Unnamed_1
Caption: RNA was quantified in these liver samples by RT-qPCR to evaluate HEV infection ( **Supplementary Table 1A**)  Click here for additional data file
Genes (91): CD80 CD86 TLR7 IL6 HLA-B IFI30 B2M IFNA4 IRF3 TRAF3 HLA-A GUSB MX2 TYK2 NOS2 SHB RIGI BST2 MNDA STAT3 STAT1 PSME2 IFNE IFNAR2 GAPDH IFIT3 IFI6 CCL5 JAK2 HSP90AB1 STING1 HPRT1 CAV1 IFNW1 IFNAR1 IFITM1 SOCS1 BAG3 IRF5 ISG20 ADAR MET IRF1 TICAM1 VEGFA CXCL10 GBP1 RPLP0 CRP IRF2 CASP1 IFNA1 TIMP1 IFIH1 EIF2AK2 TNFSF10 IFNA2 CCL2 HLA-G PML NMI TLR3 HLA-E TAP1 JAK1 CD70 CIITA TLR9 OAS2 MAL ISG15 IL10 PRKCZ MYD88 IL15 MX1 STAT2 IFITM3 TLR8 IFI16 IFNB1 OAS1 IFITM2 IFIT1 IFI27 SH2D1A IRF7 IFIT2 CDKN1B IRF9 ACTB

Column: DataSheet_1.xlsx-MOI_100_J100_Plaque_2-Unnamed_1
Caption: RNA was quantified in these liver samples by RT-qPCR to evaluate HEV infection ( **Supplementary Table 1A**)  Click here for additional data file
Genes (92): USP18 HMGCR BAX FCRLB SIGLEC1 APOL6 FAM131C AIM2 IFI44L TMEM140 XAF1 CARD16 ETV7 CAMKK2 TNXB APOBEC3G RSAD2 IFNL2 HSP90AB1 BCHE OAS3 EPSTI1 CLDN2 IFNLR1 RND1 IFI35 TRIM22 ACTB ZC3HAV1 HSPE1 SAMD9 SLC25A16 LY6E TRIM14 PARP10 CXCL9 FOSB CACNA1I TAX1BP1 RPLP0 APOBEC3B BATF2 ANK3 OASL DDX60L MYCN LAMP3 TLR2 APCS TRIM25 UBE2L6 SOX3 CEACAM1 GBP2 DDX60 MS4A2 GUSB HPRT1 CD47 LYNX1 HS2ST1 SP110 IL4 CFH PARP9 IFIT5 GABBR1 AKAP12 UBD SERPING1 DTX3L FBRSL1 SOCS2 ATF3 BHLHE40 RTN3 SERPINE1 HERC6 APOL2 IFI44 HELZ2 CMPK2 B2M HERC5 PARD6G ABCG1 CCL20 C3AR1 ZNFX1 AKAP7 PARP12 GAPDH

Column: DataSheet_1.xlsx-Pig_liver-Unnamed_1
Caption: RNA was quantified in these liver samples by RT-qPCR to evaluate HEV infection ( **Supplementary Table 1A**)  Click here for additional data file
Genes (88): TRAF6 CASP1 CCL2 SOCS5 IFIT1 APOE STAT2 TLR7 PSME2 PML PGK1 GBP1 TLR8 TANK ZNFX1 ABCG1 TLR3 ETV7 RIGI JAK2 PRKCZ HERC1 SHB IRF6 TIMP1 CCL20 IFNE ADAR MAVS SIGLEC1 IL4 VEGFA IFI30 MS4A2 OASL OAS2 IRF3 NMI TLR4 UBD IL10 NOS2 STING1 IFNAR1 IFITM3 BST2 JAK1 MX2 LAMP1 RPL13A TAP1 TYK2 TNFSF10 STAT3 EIF2AK2 BAG3 ANK3 SOCS2 MAL2 GAPDH IFITM1 TLR9 IRF2 CXCL10 USP18 SERPING1 IFIH1 MX1 IFNAR2 OAS1 IL6 IFI16 CAV1 ACTG1 MYD88 IRF1 ISG15 IL15 CLDN2 IFI44 CCL5 CDKN1B IFIT3 IFIT2 CD47 MET IFITM2 MOV10
